Paper: PMC6089258
Gene lists read by software from the paper's tables and supplementary files (Rummagene). Names were converted to human gene symbols, whatever the organism studied; row order is not kept.

Column: NIHMS976316-supplement-3.xlsx-Table_S2A-Gene_Symbol; NIHMS976316-supplement-3.xlsx-Table_S2B-Gene_Symbol; NIHMS976316-supplement-4.xlsx-Table_S3A-Unnamed_0
Caption: be shown as a fitted surface topology, which we refer to as CellTrails maps (**Table S2A**)
Genes (182): EFCAB6, USH1G, TMPRSS7, PGM2L1, SGCB, GNAI2, TRIOBP, HYDIN, LHX3, CIB2, ATP2B4, RAB26, MCOLN3, FOXJ1, HSF5, ARF4, LHFPL5, ATP2B2, SCG3, LCP1, SLC8A1, XIRP2, RPS6KA2, EPS8L2, KIAA1549, SPAG1, EFR3A, MAPK10, AKAP5, LOXHD1, IRX2, PPP1R14D, PJVK, ANKRD24, PDZD7, PDK4, CAPZB, SYN3, ADGRV1, KLHDC7A, GPSM2, MPRIP, PAK2, CHRNA10, TECTB, TMIE, TMC1, KIF1A, CDH23, NFATC1, DPF3, CALB2, OCM, SGIP1, SERPINB6, ODAD2, CCDC50, GNG4, STARD10, TUBAL3, TWF2, ATP6V1E1, MYO3A, OTOA, STXBP1, ARF1, SLC17A8, RDX, GNAL, TPM3, GDI2, MYO3B, TNNC2, TUBB2B, ATOH1, MYH9, ESPN, DNM1, PAK1, CDC50A, TMCC2, ATP6V1B2, CAPZA2, TMC5, CTH, MSRB3, DIAPH1, ACTN1, CAPZA1, MYO7A, ACO1, PDCD6IP, PTPRT, SMPX, ACTG1, FSCN1, NPEPPS, BAIAP2L2, GRXCR1, PHF21B, MYO15A, MYO1C, QTGAL, RPS6KA5, NHERF2, PLSCR5, CHRNA9, GRXCR2, PI4KA, ESPNL, ATP2B1, PAICS, SPTAN1, CLIC5, SH3GLB2, PRPS1, CKB, MYO1H, PTPRQ, ATP8B1, SKOR2, CORO2B, ACTB, MSN, CSNK2A1, GALNT9, TUBA3E, TMC2, CUL1, EML1, TMPRSS3, APPL2, FSCN2, SGCG, USH1C, RSPH1, EZR, OSBP2, GNAI1, CRABP1, TECTA, NSG2, WHRN, PITPNB, PITPNA, GSTO1, TUBB6, PNPT1, CACNA2D2, PODXL2, ABCA5, OSBPL1A, RFX8, OSBPL11, DRGX, PTPRZ1, PCDH15, TMEM117, CAB39L, PLS1, PLS3, CRACD, SHTN1, POU4F3, GNAI3, MAP1A, ARHGAP17, TMEM255B, TPRN, OTOF, GNAS, TOLLIP, RSPH9, MYO6, TTLL12, PAK3, ELMOD1, USH2A, TPM1, NMNAT2, BRSK2, POU4F2

Column: NIHMS976316-supplement-2.xlsx-Table_S1A-Unnamed_0
Caption: development (Ku et al., 2014; Shin et al., 2013; Van Camp and Smith, 2017) (**Table S1A**)
Genes (190): SMPX, GRXCR1, TMEM255B, PDCD6IP, ATOH1, STXBP1, ARF1, FSCN2, RPS6KA5, SPTAN1, ATP2B4, SGIP1, CAPZB, GNAI2, NSG2, PDK4, FSCN1, ACTB, PRPS1, TMC5, TMCC2, PLS1, APPL2, MYO1C, MYO3A, ESPN, TUBB6, PAICS, MAP1A, CAB39L, CHRNA10, LHFPL5, CKB, TRIOBP, DNM1, XIRP2, ADGRV1, CACNA2D2, PACSIN1, OCM, CDH23, STARD10, CDC50A, RSPH1, CCDC50, NFATC1, HSF5, CUL1, ESPNL, PHF21B, EML1, IRX2, SHTN1, PLS3, PCDH15, POU4F2, ACTN1, SPAG1, CRACD, SYN3, NHERF2, TMPRSS3, PJVK, ATP2B1, MYO6, NMNAT2, PODXL2, PTPRQ, ATP6V1B2, TPM3, TMEM117, DRGX, TUBA3E, FOXJ1, MST1, MSN, MPRIP, CIB2, OTOA, KLHDC7A, MCOLN3, GDI2, MSRB3, BAIAP2L2, ATP8B1, TMC2, GALNT9, GSTO1, BRSK2, CRABP1, RFX8, MYO15A, DPF3, RDX, HYDIN, SLC8A1, APOA1, ARF4, RSPH9, OSBPL1A, GRXCR2, EFR3A, EPS8L2, ABCA5, USH1C, OSBP2, GNAL, GNAI1, TPM1, CSNK2A1, DIAPH1, WHRN, ACTG1, PITPNA, ANKRD24, PITPNB, USH2A, CALB2, TWF2, ATP2B2, POU4F3, GPSM2, GNAI3, TECTB, PNPT1, MAPK10, SGCG, EFCAB6, RPS6KA2, TPRN, LCP1, SERPINB6, CAPZA1, KIAA1549, GFI1, ARHGAP17, GAPDH, CTH, PDZD7, LOXHD1, PAK1, TECTA, PTPRT, PPP1R14D, LHX3, OTOF, QTGAL, OSBPL11, DYNLT5, TMC1, GNAS, MYH9, GNG4, AKAP5, PLSCR5, PKD2L1, MYO3B, EZR, PAK3, CAPZA2, ELMOD1, MYO1H, CLIC5, CHRNA9, SGCB, NPEPPS, TUBB2B, PGM2L1, CORO2B, PTPRZ1, TOLLIP, USH1G, SH3GLB2, ACO1, SKOR2, ODAD2, KIF1A, PAK2, SCG3, RAB26, TUBAL3, TTLL12, MDFI, TMIE, MYO7A, TNNC2, TMPRSS7, ATP6V1E1, SLC17A8, PI4KA

Column: NIHMS976316-supplement-2.xlsx-Table_S1C-Unnamed_0
Caption: development (Ku et al., 2014; Shin et al., 2013; Van Camp and Smith, 2017) (**Table S1A**)
Genes (183): PTPRT, BRSK2, TPM1, PGM2L1, NHERF2, MYO15A, TRIOBP, LOXHD1, CHRNA9, ARHGAP17, MSN, SGCG, GAPDH, OTOF, PDCD6IP, GRXCR2, ATP2B2, ATP6V1E1, RAB26, EPS8L2, POU4F3, ATP2B4, ODAD2, DIAPH1, TNNC2, ATP8B1, PDZD7, CDC50A, RSPH9, SH3GLB2, PRPS1, TTLL12, MAPK10, ATP6V1B2, MYO6, CAB39L, MCOLN3, OSBP2, CRACD, CCDC50, WHRN, XIRP2, HSF5, ESPN, CHRNA10, CALB2, BAIAP2L2, ATOH1, PLSCR5, PHF21B, FSCN2, STXBP1, CSNK2A1, KIAA1549, GPSM2, GNAI2, ACTN1, DNM1, PAK2, ACO1, SERPINB6, SGIP1, ACTB, PTPRZ1, QTGAL, EML1, TWF2, LCP1, TMC1, SPAG1, CAPZA1, ANKRD24, NPEPPS, HYDIN, GNAI1, MYO7A, PAK3, SGCB, POU4F2, OCM, PLS3, RSPH1, TMPRSS3, TUBB2B, CLIC5, GNG4, TMC5, CORO2B, MAP1A, OSBPL1A, PDK4, EFCAB6, LHX3, PLS1, CAPZB, NFATC1, RFX8, SKOR2, PCDH15, MPRIP, KLHDC7A, DRGX, KIF1A, MSRB3, GDI2, ATP2B1, RPS6KA2, TMIE, SHTN1, CKB, SLC17A8, RPS6KA5, ACTG1, PTPRQ, TPM3, PITPNB, SYN3, FOXJ1, EZR, PPP1R14D, PJVK, ABCA5, USH1G, MYO3B, LHFPL5, NMNAT2, TOLLIP, SCG3, CAPZA2, CDH23, ADGRV1, NSG2, MYO1C, FSCN1, CIB2, CTH, TMC2, CRABP1, STARD10, OTOA, USH2A, CUL1, RDX, SLC8A1, IRX2, USH1C, PODXL2, TECTB, ESPNL, GNAS, DPF3, GSTO1, ARF4, MYO3A, MYO1H, TPRN, TUBA3E, TMPRSS7, EFR3A, GRXCR1, MYH9, TECTA, ELMOD1, TUBB6, PNPT1, PITPNA, CACNA2D2, APPL2, OSBPL11, GALNT9, TMCC2, PAK1, GNAI3, AKAP5, TMEM117, SPTAN1, TMEM255B, GNAL, SMPX, TUBAL3, ARF1, PI4KA, PAICS

Column: NIHMS976316-supplement-2.xlsx-Table_S1D-Unnamed_0
Caption: development (Ku et al., 2014; Shin et al., 2013; Van Camp and Smith, 2017) (**Table S1A**)
Genes (6): LOXHD1, TMC2, SYN3, CALB2, SKOR2, POU4F3
